Paper: PMC6433858
Gene lists read by software from the paper's tables and supplementary files (Rummagene). Names were converted to human gene symbols, whatever the organism studied; row order is not kept.

Column: JCMM-23-2442-s001.docx-0-Primer
Caption: we selected common miRNAs regulating at least three stemness and two metastasis genes (Figure **S1**)  Click here for additional data file
Genes (14): CDH1 CDH2 KLF4 KRT19 KRT8 NANOG POU5F1 PROM1 SNAI1 SNAI2 SOX2 TWIST1 TWIST2 ZEB1
